Paper: PMC7319537
Gene lists read by software from the paper's tables and supplementary files (Rummagene). Names were converted to human gene symbols, whatever the organism studied; row order is not kept.

Column: ott-13-5927.nxml--Gene_Name
Caption: successfully quantitated and confirmed 8 proteins; 4 proteins were downregulated and 4 were upregulated (**Table 1**)  Quantitative Results of Differentially Expressed Proteins by PRM and TMT-LabelPTK2TNCITGAVLASP1MAPK14ITGA1GNA13RRAS
Genes (8): GNA13, ITGA1, ITGAV, LASP1, MAPK14, PTK2, RRAS, TNC
